Paper: PMC11546459 (part 2 of 3)
Gene lists read by software from the paper's tables and supplementary files (Rummagene). Names were converted to human gene symbols, whatever the organism studied; row order is not kept.

Column: mmc2.xlsx-ILC-Unnamed_0
Genes (630): MT-ND1, KANSL1, ATP8A1, CCNL1, KLRD1, ORAI2, GK, HERC5, PTPRCAP, DUSP12, ZNF830, TRIP12, GCA, ATF2, PNRC1, MED1, PPP1CB, ACADVL, SLC25A37, N4BP2L2, GPAA1, SSH2, SCNM1, CD69, HUWE1, SINHCAF, CTSL, HMGA1, METTL26, MZT2B, HSPA1A, JMJD1C, TBL1XR1, IGFLR1, SNW1, CD47, S100A9, FBXO21, PNMA1, ALDOA, POLD4, GNL3, EHD1, EIF5B, POLDIP2, VPS28, C12orf57, PEA15, MRPS12, PPA1, WBP4, RMP64, ITGB2, RPP21, LAMTOR2, MACROH2A1, EBI3, TMEM120A, EZR, RACK1, FUS, TMEM14B, EP400, ZNF430, STK10, TNFRSF14, EMB, ATP5PB, NDUFB5, CD74, H1-4, MMADHC, WDR6, CD2BP2, RIC8A, IER3, PTTG1IP, SP2, LTAP1, PLSCR1, MPHOSPH8, PIP4P1, DNAJB1, PCMT1, ATM, PAXX, HINT1, TIMM13, DNAJA1, ARHGEF3, POU2F2, RALGAPA1, UBE2J2, NOB1, PRPF4, SNRPN, LSM4, VCP, PNKP, ANXA1, EPC1, KLRB1, PPAN, SH2D2A, AREG, SORL1, BBC3, RNPEPL1, LYST, ATF4, RILPL2, COXFA4L3, ARHGEF7, SAMSN1, HMGCR, DDIT4, MRPL12, RAB31, RCN2, KRI1, SAMD9L, SLAIN2, SLC39A1, NMD3, KLF10, BLOC1S4, DDX3X, BAG1, RIGI, CHD9, C1orf35, TPI1, PRPSAP2, CARD16, SP140L, RPS3, KPNA2, PTGER4, BCAS2, STT3A, NUCB1, GSDMD, ARF4, AOAH, RNFT1, RPSA, SRSF10, NUP214, COX6B1, TC2N, DHX29, CXCL2, OAS3, PHF11, EFR3A, PTPN22, PDE4DIP, SYTL2, MYO1F, RBMX, SNX10, UBXN7, SPAG9, CLIC3, CCNG1, ARID1B, CHLSN, ARF6, GLIPR1, UBXN1, NIN, NR4A1, BIN2, COXFA4, CCT4, CMC2, PRPF38B, COPB1, MATK, THEM4, ABTB1, RPL5, GOLGB1, ANXA11, ZNF292, SDHA, FKBP4, WDR74, AFF4, ACADM, FKBP8, PFKL, HDGF, MYLIP, XAB2, IL1RN, H2AC6, H4C3, GGA1, ELOA, TRIM22, UBE2L6, PPP4R3B, ST3GAL1, SLC25A32, NFATC2, SOCS3, PPP1CC, CLNS1A, HSPH1, RPAIN, ANO6, PNPLA8, DRAP1, ARL6IP4, STAT1, SNRK, CTSW, PPP1R11, ALOX5AP, JAK1, TNIP1, SEPTIN9, ITGA4, DBF4, LYAR, IFI44L, ZFAND2A, UBE2E1, AKR7A2, LUC7L, GOPC, FUBP1, SPNS1, MRPL9, HLA-DPA1, CST3, CTSD, TARS3, TNFAIP3, SLC16A3, SELENOS, PPCS, RNF216, SMG7, GADD45B, MIF, PLRG1, PABPC1, CCSER2, WASHC4, BCL3, SPG11, CDS2, SPG21, IRF7, CSNK2A1, H2AZ1, NKTR, JUNB, SPN, MBP, YWHAG, ERP44, PPP6R3, SUZ12, MRPS15, MX1, XAF1, ZNF574, ZNF800, CNOT1, CSTF2T, KLHL6, HNRNPUL2, JMJD6, NCK1, CDKN2D, PHB2, NCOR1, IRAK4, STARD3, PRPF31, TXN, USP14, CXCL5, MRPL49, LY6E, RC3H2, RWDD4, ZC3H12A, EPSTI1, B3GNT2, TUBB4B, THBS1, IER2, VASP, MT2A, PEBP1, SPCS2, SOD2, THOC2, IP6K1, CIAO2B, RBPJ, TMED9, TUBA4A, ASF1A, GLOD4, CCL3, DCTN2, TYROBP, HAT1, LAMP1, EMC6, NAA15, IFITM1, LDHA, NUDT21, APEH, ATOX1, SAT1, PPP1R15A, EIF1AX, NAPA, ITM2C, STAT5A, SH3KBP1, RPS4X, CRIP1, TAF1D, ECI2, HSPA8, BRMS1, CHORDC1, PSMB9, DDOST, SPCS3, HM13, GAPDH, TUFM, NFKBIZ, HMGN2, POLR2J, BAX, ANXA5, DCTN4, ISG15, HIGD2A, NOLC1, HLA-DPB1, PPIF, MAT2A, GTF2I, ASB8, CASP8, NEU1, INTS10, ERN1, NR4A2, SRSF7, PIM3, SHMT2, PPP1R2, TAF15, SECISBP2L, MOB3A, RGS16, FOXN3, NPEPPS, RIF1, EEF1G, IL32, CCL4, NOC2L, RGS1, CAPN7, CHD1, SREK1, RAF1, CXCL8, DARS1, IFI30, FYB1, FOS, HEXIM1, CDC42SE1, CCNK, HSPA9, USP39, SLC38A2, CCT2, POLR2G, ITSN2, LRRC59, EPS15, SP140, B4GALT1, HEXB, RRP7A, IL2RB, ACSL4, UBR4, KLRC1, INPP5D, DDB1, FTH1, VPS4B, CD7, LSP1, AHCY, DCTN6, MUS81, CDK9, RELB, SERPINB1, SMCHD1, ATAD2B, SCYL1, MZT2A, PLEKHA2, CTDSP1, USP22, YBX1, HSPE1, HLA-DQA1, RAMAC, SRM, NCOA7, TUBB, XCL2, FAM32A, ZNF267, MBD1, CCDC69, TXNIP, PIM2, PRKCH, NCOA4, RPS10, MLLT6, NAMPT, HSBP1, NCOR2, RORA, IFIH1, TTC19, MRPS11, MAPKAPK3, CNTRL, KIT, SUN2, EIF1, TCIRG1, CYTH2, CLEC2D, HSP90AA1, BTF3L4, MX2, TMED5, ILF3, NKIRAS2, FGD3, SAT2, PLK3, SLC7A5, VMP1, HNRNPAB, KLHDC3, LMNA, MCRIP1, PCBD1, PSENEN, SC5D, PPP1R10, ECPAS, TXNDC17, TRANK1, TP53BP1, RNF213, CHMP1A, ARL6IP5, PIK3AP1, F11R, KPNA4, MAN2B1, CNOT2, PTK2B, SPTLC2, APMAP, USP34, DEF6, YWHAE, ACSL1, AP3B1, BOD1L1, ERH, PLAUR, SNRPA1, POM121, TMEM9B, LAP3, CIRSR, CXXC5, SUCO, LYSMD2, UPP1, EIF2B5, H1-10, MTPN, COPE, MEA1, CD55, ZNF428, UBXN4, KDSR, FN3KRP, SELENOK, USP3, IFI6, SERPINB9, SLC25A6, NOP58, PRF1, ACTN4, HSPA1B, HLA-DRB1, VPS25, SLC2A3, IL1B, EPB41, MFSD11, FOSL2, SNRPF, SNAP29, RSRC2, LTA4H, RNASET2, FABP5, STRIP1, YIF1B, TUBA1C, SLU7, JAK3, ANKRD11, ATXN2, HLA-DQA2, RSU1, GNG2, TRIM44, UBE2F, CST7, WDR46, ABCF2, VEZT, RHBDD2, UBE2A, LDHB, PHF3, MAGT1, SETD3, DOCK8, IFRD1, CHMP7, GPAT4, SHOC2, CD79A, FIS1, SCAND1, NUP58, SLC39A8, HMGCS1, CNOT4, MYADM, ANKRD10, CD3D, MMP9, AHI1, AAMP, TENT5C, CRNKL1, TRMT1, EDF1, RPS8, ANKLE2, API5, PYURF, CTSB, GNL2, SMDT1, BIRC2, SRSF5, NDUFB8, ERO1B, CREB1, TCF7, C6orf62, YTHDF2, TM9SF2, RNF44, ZFP36, IMPDH2, SSR3, MTHFD2, CXCL1, CKS2, CISH, MTCH1, SERTAD1, TINF2, OSTM1, ZNF410, COX7C, IRF1, NINJ1, TIAL1, SNRPA, SHARPIN, ZFP36L2, MCL1, IFI35, TCTN3, PHPT1, OAS1, DHRSX, GLUD1, UBE2Q2, NOP56, MAT2B, TCEA1

Column: mmc2.xlsx-MAIT-Unnamed_0
Genes (52): XAF1, MX1, ISG15, PDE3B, HELZ2, IFITM1, SPTAN1, RPS29, ACTB, EPSTI1, IFITM3, CORO1B, MIA3, SAMHD1, CEP350, MX2, CD8A, RNF213, BST2, HERC5, PARP14, OASL, LY6E, ISG20, ACTG1, GNLY, STAT1, IFIT3, MACF1, IFIT1, RPL41, PARP9, OAS2, GAPDH, TNFSF13B, CMPK2, IRF7, PLSCR1, IFI44L, OAS3, MT2A, TRIM22, RSAD2, DDX60L, N4BP1, OAS1, EIF2AK2, HERC6, IFI6, ATM, SP100, SAMD9L

Column: mmc2.xlsx-NK_CD56_bright-Unnamed_0
Genes (357): PSMD12, UBE2L6, MAP7D1, FLOT1, KLF2, PPM1K, SPG11, HLA-DRA, ZNF683, TCEAL8, EFR3A, ENO1, RNF130, AHI1, GPKOW, CD55, SPECC1, GRB2, PLCB1, CSNK1A1, SNAP29, SHISA5, PTK2B, S100A6, OASL, NFKBIZ, RPS27L, GBP1, IFNAR2, PPP6R3, EIF4G2, CD58, MRPL33, RPS19BP1, GATA3, CHMP4A, ERCC6, ST6GALNAC6, SEPTIN11, BST2, COQ10B, CIDEB, OAS1, U2AF2, KIF22, TWF2, HSP90AA1, LGALS3BP, BORCS8, KHDRBS1, CYFIP2, MYO1G, ZBTB44, EPSTI1, HAT1, XPC, IGFBP4, PET100, RNPEP, MTX1, GEMIN7, IK, S1PR5, SNRNP25, ANXA6, XPO1, DDX60L, ZNF384, CD164, MYDGF, FABP5, SUPT16H, AOAH, PLSCR3, PORCN, GLRX5, ANTKMT, TUBA1B, FADD, ARHGEF1, LYSMD2, PRPF40A, LSR, TTC14, INPP4A, PREX1, PYCARD, DALRD3, GZMB, MX1, ARRDC2, EMB, CD226, FLYWCH2, THOC2, MRFAP1, TIMM23, ITGAE, REV3L, ACLY, PRPS1, ALG13, ID3, SAMD9, ODF2L, PNISR, DDX18, CYSLTR1, STX17, ERGIC1, HERC5, MX2, GAPVD1, TNFRSF4, ISG20, UBE2D2, APOL6, HIPK3, PDE4D, STAT4, ADI1, UCHL5, ZBTB38, EIF3L, INO80C, HLA-DPB1, YBEY, PRKD3, CCNJL, TRIM22, OAS3, ACP5, DDX24, SUCLG1, ANKRD17, TBCB, TRAF5, CYB5R1, BAX, RGCC, HMGCS1, CIAO1, SSBP1, YY1, PDS5B, N4BP2L1, TRIM44, IFITM3, TOGARAM1, OCIAD2, REL, C1D, TRIM14, SPOCK2, GATAD1, LAP3, IRAK4, SLC25A1, LY6E, NFKB1, MT-ATP8, CCAR1, CTDSP1, ATP8B4, GIMAP6, ADA, THEM4, ACAA2, XRN1, SOX4, NFU1, TUBA1C, FTSJ3, HINT1, MED25, COPG1, CCR7, IFI35, NIPBL, PTGER4, NDUFS1, RPN1, NDUFA3, ATP6AP2, S100A11, ISG15, PDE6D, IFIT1, ANXA1, TPST2, ATP6AP1, COX7C, YIPF3, IFI44, NUDCD3, RPS29, TUBB, GMCL1, CAPG, AGK, RABEP2, PPP1R12A, MKRN1, AK2, SMIM14, SINHCAF, HARS1, RFXANK, SAT1, TPD52L2, MPC2, DENND2D, DR1, SUMF1, POGZ, GGCT, CD247, EIF4B, PRKDC, NME2, LPIN2, GRINA, POLR2J, SNAPC1, ACTB, ZCRB1, IFIT3, NUDT22, ICAM3, FYRD1, CD3E, IER3IP1, RAB6A, RHOC, SERINC3, PHACTR4, APMAP, IRF7, HSD17B10, MED16, NDUFS3, MCL1, COMMD7, UNK, AAK1, DEF6, DOK1, SSRP1, DAZAP2, GK5, AGPAT5, GNG2, LRP10, FAM177A1, MAP3K1, DPP7, BRCC3, RIGI, GZMM, TNFSF10, MYCBP, CST7, CEP290, HSH2D, TRAF2, CORO1B, LUC7L2, SP100, HERPUD1, SUCO, IFNGR1, YEATS4, TIMP1, KDM3A, GNPTAB, CMPK2, RSF1, GHITM, IL9R, PARK7, FES, NCAM1, CAPN2, AIDA, RASSF1, GSTO1, ZFP14, PRMT7, CYB561D2, IFI6, PTPRCAP, RASA2, AZI2, CREB1, BAZ2B, NRDC, BAZ1B, TMED4, PHYKPL, MRFAP1L1, WDR37, C1GALT1, HPS1, JUN, MRTFA, IMPDH2, SELENOO, CPNE1, PEBP1, IDH3A, METTL14, SAMD9L, ACAP1, TLN1, CALR, BAZ1A, SDF2L1, CLIP1, WDR43, RBM3, RABAC1, MRPS9, STAT1, EIF4G1, MATK, PRKAR1A, XAF1, HNRNPA0, LMBR1L, NDUFB10, HPS3, ARF6, SRSF4, BET1L, NSD3, NFKB2, TNFSF4, H1-4, TRAPPC2L, MT-CO1, TRMT1, TMEM256, IFITM1, LDLRAD4, MZT2A, GBP2, FUT8, YBX3, TRIM38, COMMD10, PLSCR1, SLC25A20, IFI44L, JAG1, CD83, ST3GAL1, DNAJC21

Column: mmc2.xlsx-NK-Unnamed_0
Genes (113): KLF2, XAF1, CLEC2D, SAT1, PHF11, BST2, STAT1, TNFSF10, SP100, IFITM3, MT2A, GBP1, CD8A, HERC5, RPL41, IFIT2, RAMP1, CLIC3, PFKFB3, PARP12, IFIT1, OASL, STAT2, DDX60L, DDX60, LGALS9, DUSP2, NFKB2, RPS27L, PTPRCAP, CCL4, KIR3DL1, SAMD9L, CORO1B, CCL3, CAPN2, USP18, IRF7, HLA-DPA1, TRIM22, TRANK1, CCL4L2, PPM1K, RIGI, ODF2L, PARP14, ADGRG3, RSAD2, SAMD9, IFI44L, NKG7, LY6E, TNFRSF18, TMSB10, CXCR4, TMEM123, RNF213, PLSCR1, GAPDH, TYMP, IFIH1, MT-ND3, RPS29, OAS2, PRF1, CD3D, TNFRSF4, EPSTI1, ADAR, PALM2AKAP2, OAS3, UTRN, IFI6, ZNFX1, GZMH, IFI44, MT-ATP6, RGCC, ANXA1, MT-CO3, PARP9, MX1, IKZF3, MX2, TUBB, CRIP1, MYL12A, KLRC1, GNG2, IFITM1, ISG15, IFI35, PNPT1, CD38, CASP1, BAX, LAG3, OAS1, FTH1, ZBP1, APOL6, SP110, HELZ2, ISG20, AHI1, CMPK2, CREM, PTMS, IFIT3, LAP3, EIF2AK2, CCL5, CD52

Column: mmc2.xlsx-pDC-Unnamed_0
Genes (2448): NRROS, ZNF569, IPO9, TIMP1, NHP2, RHOC, DLG1, HECTD4, SEPTIN11, HAX1, ST7L, SPATA2L, VAMP4, UPF1, MRPS5, FTSJ1, TRIM38, MUS81, TXNIP, FTL, BST2, RXYLT1, ARID3B, CCNT1, DYRK4, SLC2A3, PHB2, NT5C3A, SSH1, IRF4, ADAM19, LMO4, WDR83OS, CIAO3, CCNQ, WSB2, NEK8, HDAC6, ETAA1, RNF40, MT-ND4, SEC14L1, EPB41, IREB2, CDC73, EMC6, LGALS3, TIMM9, LRRCC1, GRIPAP1, CLK3, LTBP3, ACAP2, CSF2RA, IFIT1, SH2D3C, SHPRH, ZNF700, PPBP, KRIT1, ZNF277, PRPF18, GLOD4, CXCR4, CCDC186, AGPAT2, LMBR1L, NOP10, CCDC97, NDUFB1, LILRA5, EFTUD2, NOSIP, NTPCR, UQCRC2, CPSF3, PPP1R2, HSPH1, CASP8AP2, SH3PXD2A, MBNL1, SCMH1, FNIP1, TOX4, TNFAIP2, MOB1B, NUP93, WAC, XAF1, EDEM3, RNF19A, CD48, OVCA2, RAD50, DDA1, UBA5, SH3GLB1, ADSS2, CACYBP, UPP1, PRDX6, SNX29, MED30, NDUFV1, SPNS1, GFPT1, RUVBL2, RSL24D1, GCDH, CCDC174, G3BP1, PPP1R14A, ZSWIM9, LTBP4, CAPG, NSD1, SLC43A2, CHTF8, KMT5B, PLAAT3, MAN2A1, SERPINF2, PGM1, RNF144B, HNRNPF, PPP1R3B, SENP6, NDUFA7, SNRNP40, NDFIP1, GYPC, TMEM87A, SNRNP27, RABGAP1, CRYZ, NUBP1, SLC5A6, TYROBP, KIN, PLEKHO1, SSH2, PLPP5, CRK, FOXK2, ZNF627, FUBP3, GTF2I, PIGQ, COG2, ARHGAP15, INPP5D, AKAP17A, OPTN, ELF4, LSM4, VAV2, ARMCX6, TXN2, PCM1, PMS2, GPR137B, CDK5RAP3, RESF1, UFM1, MAGED2, PFKP, NRBF2, CEPT1, ATG5, GTF3A, PGM3, HTT, FBXO22, NADSYN1, POLK, EDF1, PSMB1, NFE2L2, HIGD1A, PRMT1, SH3BGRL, TYW1, HAUS2, FBXO25, KDELR1, TRAPPC11, ZNF84, METAP1, PLXNB2, DGUOK, OXR1, ENTPD4, AP3S1, TAMALIN, UBE2B, PIK3AP1, ZDHHC4, TYMP, RABGGTA, CYBC1, BCL2L1, RHBDD3, SIRT2, CXCL5, EXOSC3, CCDC106, GCHFR, UBR5, ITSN2, KDM4A, FAM50A, PRDM1, PANK3, CCDC50, EXOC7, PMF1, EZR, PLAU, SUCO, PGM2, SH3BP5, TAPBP, P2RY6, ISG20, SYNE1, LEPROT, RBM41, PIK3R4, STAMBP, LHFPL6, PDHB, RAMP1, SREBF2, S100A11, MRPL41, HSP90AA1, CDK8, TRIM37, TNFSF13B, PDPR, GPS1, LPGAT1, CNPY4, PSMA5, ETS1, RPP25, POLE, KLHL36, OTULIN, ALG1, HERC3, NIN, DUSP23, TMPO, SEC11A, AHCTF1, DDX6, MED10, MMP24OS, TIMM17B, PPP1CC, TCL1A, ACTR2, ANKRD36C, ZMIZ2, ITPR1, UBE2L3, LARS1, TCF4, NCOA2, RPTOR, COX7B, CD83, ECHDC1, TCEAL3, ERH, TMEM63B, TTC3, XPC, H2AZ1, IER3IP1, VOPP1, GLT1D1, ERCC5, CDC40, CMC1, MTMR6, TAGLN2, ANKRD17, TDP1, DYNLRB1, ZNF202, GIGYF2, AZIN1, CNOT7, MRPL24, ATP6V1F, RAB6A, EIF4H, RASD1, TRIT1, TMEM70, SMPD4, RUNDC1, DERL1, MEX3C, C1orf50, PHF5A, AQP3, NBPF10, PPIP5K2, AKR1A1, ACAD11, EHMT2, CDK11A, KRR1, SDK2, COPE, PYURF, PYROXD1, CTNNBIP1, CCT4, STK26, ZNHIT6, CKS1B, DCP2, KHDRBS1, LYSMD2, RBCK1, SLC39A6, PSMC3, UEVLD, SLC12A6, GAB2, SF3A2, CYREN, HEBP2, TRMT61B, SLC2A1, FASTKD1, KIAA2013, COMMD7, FBXL3, IDH2, CCND3, TARS1, PPP2R5C, GSTK1, SNRK, CUEDC1, MTPN, RBBP5, ACTL6A, TRERF1, SEMA3C, SERPINB9, MSN, DDX55, ARHGEF1, KANTR, AMPD3, ALAS1, ZRANB2, MFSD11, NOLC1, THAP6, MIDEAS, NDUFA10, CIRSR, TRA2B, POLRMT, DUSP28, PDAP1, SIK3, RMC1, SETX, STK38L, ACADM, VDAC1, SGSM3, PWWP2A, IRF2BP2, TOP1MT, GBF1, OAS1, TP53I13, PAFAH1B1, COX7A2, NME7, POLR2L, INTS11, ADAM8, SMIM26, SLC25A24, PKN1, TGFBR2, MRPL44, BECN1, GIT2, DNAJC1, ARL17A, MRPL54, DPAGT1, FABP5, NDUFS2, ZCCHC8, LCP1, SLC35F5, BIRC3, TRIM44, AHNAK, ARIH1, CEP20, NFKBIA, HMOX2, NSMCE1, TBCEL, CTU2, DTNBP1, UTP23, SLC33A1, NABP2, DPYSL2, SUMO3, MPHOSPH10, TBL1XR1, FUT7, CYP46A1, GSN, METTL3, RER1, APAF1, PLOD3, THG1L, CNOT6L, GGCT, IST1, NUBP2, TBCC, ADTRP, H1-2, SEPHS1, STARD3NL, USP37, KIF2A, RNF220, MRPS23, NSD3, PTGES3, CTSZ, IFI30, EGLN2, NCAPD2, THOC3, SFXN3, UTRN, MICAL3, ORC3, ATP2B4, NOL8, EIF4G3, ARF3, CTSS, CIAPIN1, FCHSD1, CHMP2A, ARPP19, CEP85L, CARD6, TMEM131L, RUNX1, MCEE, TPGS1, DIAPH2, PIGO, CXCL8, WRAP73, TUT4, PRKAB1, HMGN2, LY9, PSMD5, ASMTL, DMXL2, SCYL2, DYRK1A, LLPH, IFT25, SERPINF1, DRG1, UBL3, MPHOSPH6, SCAF8, ASH1L, RPL22L1, UCHL3, SMARCAD1, P2RY10, ANP32E, ZNF66, RNF145, BCL2L11, HAUS5, MRPL57, SAT1, XPO5, C12orf57, ARHGAP9, HNRNPR, TDP2, NUDT21, CEP350, RELL1, BRD4, LARP1, RPS6KA2, CUL7, MED17, GIMAP7, KANSL1, SS18, APC, EIF2AK3, CTSH, AP4M1, EMG1, MRPL55, CCR1, DCAF5, CHST12, PSD4, ZNG1E, SOD2, ZC3H7A, FUS, EAF2, HECTD1, EIF4A3, ZHX2, ELAVL1, C19orf12, VPS29, NTAQ1, ALDH18A1, SLC44A2, PICALM, RPP21, PARP1, GORASP2, KLF13, ADAT3, RGL1, BET1L, DR1, TPRKB, RUBCN, EVI2A, NDE1, RWDD4, WWOX, CCT3, ADSL, UBE2W, HAUS4, CDC26, HSD17B7, PEX2, SLC25A19, TSR3, COMT, RABGAP1L, RMND5A, PRKRIP1, LMAN2, LMNB2, SPG11, FYTTD1, COA4, ANXA1, AASDHPPT, PEA15, LCORL, SLC2A8, TCTN1, NDUFAF7, QSER1, C8orf88, ZFP36L2, RAB10, TBC1D8, TMEM69, NPTX1, FAAH, FAM162A, DMXL1, GAA, REPIN1, EMILIN2, SUPV3L1, B4GALT7, JCHAIN, NDUFB10, MRPS9, MAN1A2, RAB4A, TRMT13, ELF1, ZNF805, KLHDC3, RELB, FKBPL, ZNF644, SAP18, ATP6V1E1, ANKAR, SPRING1, HAT1, MZB1, EPHA2, EP400, PALM2AKAP2, NELFE, ARGLU1, PPP4R1, TMEM160, RNF187, CLMN, TOGARAM1, COQ8B, CENPX, KHSRP, ACOX3, ZNRD2, IRF1, SPAG16, IFITM1, RNF113A, TXNDC5, MXD4, PCSK7, PHF23, PTPRE, HPS4, DVL2, KIF13B, AKAP9, UQCRB, RANBP2, TPM3, CEP135, GOLM2, ISG15, MGME1, DSE, PRDX1, PRAG1, PEAK1, PRKD3, SMC2, HCST, OSTM1, EHD1, MIA2, TM9SF3, PPIL2, POGLUT1, PSMA1, BRK1, VPS50, ARHGDIA, SLC35F3, RO60, SKIC2, ZFAT, PTEN, OASL, SCOC, TCEANC2, CCDC14, TTC24, SNRPF, PPTC7, PATL1, JAML, LAMP5, AGA, SMCHD1, NHERF1, NMRK1, TRAPPC2B, PRKAG2, UBE2G2, RNF169, TMED8, TLR9, MCM5, CLSTN1, PSME4, CTDSP1, PHTF2, ADI1, IWS1, PATL2, ST6GAL1, TBC1D4, SRFBP1, HSBP1, PEX16, FNBP4, DNTTIP1, MRPL17, GTF3C5, MAVS, CAMKK2, KLHDC4, PTGIR, DRAP1, ITGB2, SDSL, RUNX3, KXD1, HSH2D, ACY1, CD46, ATP6V0B, LRCH3, CSNK1A1, ADPGK, UQCRQ, LYPLAL1, KCNC3, KAT5, RPS6KB1, SARNP, WDR11, PACC1, GDAP2, SPON2, RNF166, MPPE1, RAP1A, BCAP31, UTP18, SDCCAG8, RNF44, SGO1, NAA25, EIF4A2, RHEB, FOXJ3, SBNO1, CCNG2, BEX4, STK32C, GLCCI1, ACAT2, ZNF267, CES2, HNRNPC, IGBP1, NAA10, DGKE, TRMT2A, ZMYM5, GRB2, RBMX, LRRC26, COMMD8, MAST3, CARF, CWC15, AK6, DAD1, TSEN2, ZNF573, ZNG1B, RFX3, MDC1, DLGAP4, PTPRCAP, PHACTR4, PROC, MDM4, DYNLL1, CISD2, RTCA, BDH2, VPS72, TAF6L, CNOT10, TFPI, TAX1BP1, KCNK17, DPP3, KEAP1, BLOC1S4, PLSCR3, RAPGEF1, UNC93B1, SURF1, ERO1B, ARPP21, ZNF224, DOCK10, SYF2, HEXB, MYO18A, VPS13D, PHRF1, TAF1, ZNF195, SETD5, RIOX2, H2AX, TRPM2, TES, SLC29A3, ARID5A, CUL1, CHUK, EPHX2, TRAPPC1, CD81, NPIPB5, ARFGAP3, SRCAP, ARL16, RRP7A, PPP4R3A, RARA, AAMP, PFDN2, S100A10, ATP6V1A, C22orf39, TMEM120A, NDUFA12, LASP1, MORC3, C6orf47, PIGS, UBL7, PYCARD, FRMD4B, TRAF1, RAB1A, BLTP3B, RNF146, DNPH1, SERGEF, CDIPT, PAXX, NBPF11, CYB5R3, ZNF511, WDR44, PAICS, SART1, SMARCC2, LCOR, RPS4Y1, CPPED1, AKIRIN2, RAB8A, VASH1, NARS2, FAM53B, MRPL33, CHMP5, DDI2, RHOT2, MYO1F, STT3A, EFHC1, MYCBP2, NR1H2, TPM4, ARL5C, FAN1, HINT2, CMPK2, MAD1L1, ZNF384, GAS6, XPO4, ERLN, PITHD1, SEL1L3, ZDHHC6, SLC38A1, BTN3A2, EXOC1, POR, TSR2, UBE2L6, TSPAN31, SAMD1, SYK, NCOA4, RBM10, NDUFA1, FAM177A1, CD3D, SLC26A6, ZNF148, MYO1E, PLCG2, COX16, CLIC3, PIGBOS1, PYM1, CYLD, DCAF13, POLR3H, NSUN2, NBR1, WASHC2A, ITGB1BP1, NSA2, NRDC, GRSF1, KMO, GATM, ALDH5A1, PDCD11, KDM3A, SUSD6, AHDC1, TMEM161B, PIP5K1A, PSME2, ACTN4, SORD, WASHC1, TLR7, PPP3R1, DMD, HUWE1, EPS15, CCDC71L, RNF41, SRGN, EXOC5, CCL2, NOC2L, BET1, MIEN1, ZNF746, RFX5, MECP2, ABHD17B, ZNF880, HADHB, TENT4B, PPP2R5E, ZGPAT, CARS2, PDLIM5, TEX264, SCARB2, GLB1, E4F1, RRAGB, ZC3H14, LYRM2, GTF2F1, RB1, FXN, FKBP5, DDX3X, RAD21, LIMA1, SUMF1, ACTR5, FNDC3A, RALY, CARHSP1, NINJ1, REL, CLDND1, TLR6, RPL3, KLF2, FASTKD4, NUDCD1, SPG7, MTREX, MLF2, PRKCSH, MRPS34, SFT2D2, CPNE3, TBCK, HELZ, SLC36A4, MAGED1, PSAP, GPHN, GTF3C3, MAML2, MEN1, SMCR8, ATRAID, TAF1D, CYBB, INPP4A, ACP5, GNB1, SCAPER, AKR1C3, SPNS3, VEZF1, CRIP2, ADGRG5, COX20, ABHD14A, TCTA, XRN1, PLEC, NOC3L, CTSB, DNAAF10, ZNF609, DPF2, ALPK1, RICTOR, TNIP2, NKD2, GNG7, KMT2D, EEF1AKMT2, GSPT1, ATP13A3, P2RX1, JMJD7, SNAP23, VIM, LRRFIP2, TMEM107, ACTG1, CLN6, MS4A7, DUSP2, EDEM1, XAB2, APPL1, LIME1, PTCRA, AKAP8L, HAUS1, XPO6, RAB18, DDX27, IQSEC1, FAM193B, IER3, CRTC2, TMEM41A, CCDC117, PDCD10, ATP6V0D1, MDH1, MRPL42, NOL9, CD2BP2, IFI16, CD55, GK, BCAS2, TANK, CEP43, RBM25, DNAJC24, CFAP119, NT5C3B, RGS16, TNRC6A, CRIP1, NTMT1, INSIG1, NACC1, TPP1, SCNM1, DLAT, LZTFL1, NUCKS1, YJU2B, SSBP1, RCN2, DNAJC5, TRIP11, AK2, IFIT3, CCNC, CBLL1, SC5D, TMEM204, GUCY1A1, MORF4L1, ABRAXAS2, POLD4, RPL36AL, CLEC7A, COBLL1, ZFYVE26, SUN2, DUS3L, EED, FLII, EMC8, MGLL, ODF2L, PPP2CB, ZNF638, PRKACB, PGPEP1, RBM48, PRPF3, SLC7A6OS, VPS33B, CMIP, ZNF606, CEP95, GNAQ, MRPL35, LMBRD2, LTB, SELENOT, HSP90AB1, SLC20A1, RARS1, VCF1, ARAP2, JMJD4, EEFSEC, TRABD, ACHE, SMAD4, MGST1, AIDA, SYVN1, GHITM, ORAI1, RCC2, TET2, RNF139, PAN3, NUDT9, IL6ST, FAHD2A, TDRD3, HSF1, CRLF3, UBE2G1, NEMF, USP16, HMG20A, RSRP1, OXCT1, LRRC61, COL6A3, BZW2, ECI2, ELOF1, GOLIM4, SARAF, ZNF574, IL17RA, MREG, MACF1, MYBL2, SRRM2, MARCKSL1, FAM228B, PPCDC, MDN1, SEPTIN7, EXOC2, TTF2, TMUB2, PSMC4, HERC2, SLC43A3, BIRC2, TRIP12, XRN2, CCSER2, SPTLC2, PEX10, PTPN7, BAZ1B, SMC6, SH3BGRL3, PIGF, MSI2, ZNF518B, RSPRY1, SLC25A20, SNIP1, TNFRSF21, FES, TEP1, H1-4, BICD1, UBA3, CNOT6, ACSL4, ACAA1, PGRMC1, TNS3, ZSCAN18, RREB1, PAIP1, SINHCAF, KPNA4, KCNAB2, GNL3, IL18R1, KIDINS220, SERPINB8, CD14, DBI, ASB8, COX17, RAP2A, ENO1, NUCLEOLIN, NDUFB9, SELENOS, HACD1, DUSP1, ATF2, DIP2B, EOLA1, MYBBP1A, SLC38A9, ATG9A, DPP4, SLC7A5, HGS, CUX1, SNRNP70, DHPS, LRPPRC, PPIL4, NSMF, LRRK1, GYS1, GAPVD1, CYTH4, POLR1D, KDM3B, SIRT7, ZNF124, MARK3, CFLAR, FAM3A, SNRPD3, LYRM4, IER2, ANKRD36, RBMS1, GTF2IRD2B, NDUFB6, MAD2L1BP, IARS2, PNRC1, VILL, MRPS31, WDR47, CLASP1, CNPPD1, HLA-DRB5, STRN4, UBB, MGRN1, PEX11B, MPV17, RIMS3, IFT20, ATP5MC3, TP53, DHX8, CHMP2B, PUM1, IRF7, SP2, MAPKAPK3, KLHL6, ZNF672, SON, OAS2, B4GALT3, TYW1B, UBE2S, SDF4, DYNC1LI2, IVD, ADIPOR2, RNF13, STX12, HCFC1R1, KDM6B, TOR2A, RWDD1, BCL7A, CSAD, ZNF721, STK25, GPR18, JAK1, BCAT2, CREBBP, EIF3B, CDK6, ERG28, SWAP70, SCAND1, KDM1B, DNAJB2, COXFA4, BSG, GM2A, WBP4, CHMP1A, DOCK8, CTIF, SEMA7A, VKORC1, DCAF7, TOMM22, HK1, EIF2AK4, GCC1, SRSF10, CREB3L2, MZF1, CALR, ETFA, ATAD2B, JUP, PROSER1, CEP128, ZNF493, P3H2, HNRNPDL, PSMC1, PPIF, LRRC28, CTNS, SLC35B1, MKRN1, ENPP2, FMNL1, LSG1, SNRPE, MAGOHB, TUBA1C, EEF1E1, ST8SIA4, NECAP2, TCERG1, VPS18, TFRC, CXCL16, CUL4A, ARID3A, UCK2, IAH1, AP3B1, TMEM87B, DDX24, H4C3, TRAPPC10, IL4I1, CGAS, MPST, THOC2, GOT1, TMEM167B, OSBPL11, GPR171, DCTN5, PARP8, SEPTIN9, GCSAM, UBAP2L, CS, GSK3B, TRAPPC9, ATIC, ISOC1, POP5, SEPHS2, RASA2, RABEP1, UNC45A, IPO8, SEC61B, SLC11A2, EIF2B4, GTF2A1, HIP1, PNP, MNAT1, CDKAL1, CRTAP, HNRNPK, KDM5D, TRADD, XRCC5, DBNL, ICAM3, TMOD3, RFC1, CHPF2, DBF4, GNB2, EXOG, ITGB7, SCAF4, GOLGA4, SRSF5, DHX37, TMEM234, ATP9B, SREK1, ORMDL2, RPS9, SLC9B2, LARP4B, PBX3, SLAMF1, SASH3, VTI1A, GPALPP1, ATP6V0A2, SEMA4D, ELF2, WIPF2, VDAC2, VPS13A, SIPA1L1, R3HCC1L, CNN2, PPP1R15A, SCRN2, CTSA, GBE1, RPP38, NAPSA, PES1, ZNF711, CCDC183, SUGP2, ERCC1, GDE1, TPCN2, SRSF11, TXNL1, HLTF, MINDY2, EVI2B, USP11, BLOC1S2, CHD1, PIGG, HIKESHI, SEC16A, GEN1, DHX15, NUP214, HSD17B4, KLC1, MTCH2, TTC13, FAM114A2, DEF6, TUBB, NCOR2, ITM2C, NRDE2, VIPR2, PIGT, RNASET2, ACAA2, PLK3, SCN9A, PRRC2B, SMIM3, IFI44, BTG2, PLP2, IFT52, SUPT3H, ZNF714, PPM1B, AREG, DDX39B, DAAM1, SPPL2A, NCOA1, HLA-DMB, MRTFA, AKAP11, TOMM34, KCNE5, TRMO, VPS53, FMR1, RPUSD3, RNF115, TRIM5, ENG, IFNLR1, CSNK1G1, GCC2, OGT, ANXA2, SNRPC, POMP, RMI1, BTBD7, TAF11, KMT2A, TMEM256, CRYBG3, NVL, OGFOD3, FUCA1, KSR1, PSMD4, CD58, NMT1, INTS14, PGGHG, AP2A2, ADNP, STX11, MIA3, TINF2, MYH9, CLK4, GSTP1, PFKFB3, EMB, ATP5MK, LENG8, GART, BCL2L12, CSTB, TMSB4X, NREP, ZNF182, RAD23B, CLPTM1L, NCLN, PDCD5, PI4KB, AP1B1, TADA3, IL2RA, SRRT, MMP11, PCNX4, ARHGEF6, BAX, NUP107, CCND2, CASD1, TM2D2, GPATCH2L, SIRAL2, AHR, HCCS, GNL1, TBC1D10C, ARF1, SP100, ATP6V1B2, STK24, GOLGA8B, CGGBP1, DDX5, TENT2, RETREG3, GALNS, FICD, SETD6, TPP2, ARL6IP6, MANBAL, MGAT1, ABI2, AFG3L2, CDK9, TIMELESS, TNFAIP8, CD36, COQ5, ATP5F1D, TLNRD1, IMMT, PPIH, ERC1, BOLA3, ERBIN, CYBA, TASOR, GALK1, MBD3, LRRC8D, STMP1, MAP4K5, DNAJB14, FLNB, HRH2, USP14, SMC5, ELK1, C9orf72, CTSL, ZDHHC17, GUF1, RAB5A, GABPA, WDR54, SNX2, SLC29A1, NFKB1, CRLS1, IGFLR1, STAT6, PTP4A2, P4HB, EIF2S2, CDK12, GAB1, HYOU1, TIMMDC1, HOXB2, RNF216, CENATAC, MARK2, PAM, DLD, BLNK, RABAC1, ARMC8, ABCD4, C1orf52, USP9X, TOPORS, STK17B, MTMR10, ESF1, SNRPA1, MAP4K4, C5orf24, MAPK9, SLC50A1, ING3, CEP83, TARBP2, ATP5MF, KIF3B, KIAA0753, FASTKD2, ATP13A2, TMEM109, SLC7A6, ING4, CD59, PPP2R2D, BLTP1, ATG16L2, MBD2, POLR1C, MUC1, DDIT4, SLC38A2, USP8, GATD3, HLA-DQA2, FKBP2, VPS13C, PLD4, UBQLN1, GZMB, MTMR9, RC3H1, CDYL, RNASEH2B, SCP2, CROT, RIC8B, CHCHD3, HEMK1, SLC15A4, PRMT2, CD53, SLA2, NAGA, RRP9, ORAI2, XRRA1, RNF123, ZNF460, LRRC59, TMEM14B, TMED7, KPTN, TBC1D23, KLHDC1, EXOC4, BRIX1, NDUFB5, LITAF, ARMH1, MTCH1, SIDT2, SUB1, FLOT1, UBE4A, ASXL1, GRWD1, ATOX1, MAN2C1, CNOT9, LPCAT1, TSPO, ARF6, CKAP5, MAP7D1, CLIC4, CPED1, CLEC16A, WIPI2, CHCHD10, KLHL12, DSN1, COPS5, TMEM134, IMPDH1, DTYMK, GCLM, ATP11A, RXRB, THBS1, PAFAH2, STX8, ZNF281, MAT2B, GPN3, BCL9L, SBF2, LMNA, RPS3A, ELP1, KAT2B, IK, NSF, ADA2, SEC13, TARBP1, BID, YWHAH, H1-3, NCBP2AS2, POU2F2, EEA1, RHOBTB3, B3GALNT2, ATRX, DNAJA2, NCAPD3, GAPDH, MRC1, TERF1, ATG13, FBXW4, BSDC1, ARMC1, TOR3A, MVD, DNM1L, ATP1B3, GATAD1, NBAS, PTGDS, SLC30A9, ZCCHC2, PSMB2, CDC50A, XXYLT1, FAM53C, FUNDC1, FAM110A, KRT10, RLIG1, SERTAD2, TCP1, NAXE, UQCRFS1, SLAMF7, SPTY2D1, TNRC18, TNFRSF14, COXFA4L3, GSPT2, YJU2, TBC1D9, TMEM168, EFR3A, PUM2, TMSB10, CNOT8, NCKAP5L, OPN3, FTCDNL1, MED1, ARHGAP24, HIVEP1, RNF7, CITED2, CERS5, ST14, ULK1, ELL, PSMA2, CNOT11, ZNF771, PRR14L, ZNF785, PDE4B, RABIF, HSPD1, PARP14, BNIP3L, IGLON5, ESYT1, RNF14, HDHD5, TGOLN2, SAP25, CCNDBP1, MSRB3, PDE4DIP, CA11, UBQLN4, ZSCAN2, SEC22B, FEZ1, NFKBIE, YEATS2, CCDC59, SEMA4A, ANAPC11, SEC11C, PEX1, RPP14, PRPF8, NUCB2, CMSS1, ZNF91, CD40, SNRNP48, HBS1L, MAP3K8, ANKRD44, NME6, FCRLA, STT3B, NOL11, S100A6, GNAI2, SLC8B1, KNTC1, GNLY, AARS1, RNGTT, HEATR1, H2AJ, LGALS1, JUNB, MRPL40, OSBP, FAM32A, APOL2, FAF2, BCL11A, TM9SF2, RBL2, MDFIC, NMI, MAP3K2, KLF3, ELL2, NRP1, SIN3B, FBXW7, USP32, AARSD1, HIPK3, SDE2, UBP1, VPS4B, CHCHD2, IGHMBP2, TMED1, TFDP2, MAN2B1, LGALS9, ARHGDIB, USB1, SAMM50, IFI44L, ITGB1, ZNF75A, BBIP1, PDE7B, SAMD10, SRI, IFTAP, UPF3A, PABPC1, CDC42, TAP2, SLTM, NKTR, ZNF326, LMBR1, VPS26C, NUMA1, SERPINB6, BTAF1, SUMO2, TMEM127, SERTAD1, MKKS, MAFG, JAK3, CSNK2A2, SELENOK, HERC4, PTAR1, FAM174C, TBC1D32, ANO6, RGS2, YTHDC2, TEX2, TSPAN13, PTPN6, SNAPC5, SHKBP1, CNIH1, ELMO1, CD52, CD164, PTBP3, CXCR3, NIPA1, ATXN3, GMPPB, DNAJC10, TRANK1, SCRIB, RNASE6, VCPIP1, MYPOP, KIAA0319L, SLC25A16, CHST2, MX1, ZER1, ARHGEF18, SPIN2B, AGO2, SACM1L, IQGAP1, IKBKG, WDR26, NQO2, SPATA33, PRPF6, SNX20, NKG7, TRIM56, PIK3C3, PTPN22, NCOA7, COMMD3, PLEK, ZBTB24, R3HDM1, SMAD7, CCT2, FXYD6, IRF2, COX7A2L, APBB1IP, YIPF4, USP1, BACH1, SATB1, ZNF160, EXOSC5, TFG, THAP1, ZBTB20, SPSB3, UCHL5, RELCH, VPS36, PRXL2A, MKLN1, SNRPD2, FCHO1, ARMCX3, MAPRE1, PLEKHO2, CBFA2T3, ERP29, DGKZ, PPAN, CEP85, EDRF1, ICOSLG, NIPA2, TNFRSF4, IL10RB, GOLGA3, SLC1A4, NSUN4, SH3YL1, OSGEPL1, AHCY, USP5, HDAC7, SYNJ2BP, NUDCD3, GPBP1, SLC11A1, B3GAT3, OFD1, POLR3K, FURIN, SYNGR2, NGDN, MYO1G, CYC1, HEXA, KDM2B, BLCAP, WAPL, DAB2, SSNA1, PIK3IP1, SAMD9L, PRMT3, NUP37, SPATA13, EIF4E2, CDK16, DGKD, PLXNA4, UBAC2, PKM, ZNG1A, BSPRY, PECAM1, DZIP3, EPHB1, SMARCA4, RB1CC1, NUP42, PSME3IP1, BTN2A1, CALCRL, RASSF7, UBE2J1, RPN1, CPT1A, NFATC2IP, SHPK, NOP53, PSMD6, NIBAN1, MCL1, L3MBTL1, EFHD2, CCS, DCTN6, S100A4, BAD, UPF2, ARSK, FOS, MTERF1, PPM1M, DDX23, RPS27L, HSPA9, HSDL2, NUMB, ADPRH, AHI1, PHF11, GTF2F2, TBC1D5, HPCAL1, SCO1, CAPNS1, SKIL, PTGER4, ERLEC1, VRK2, UBAP1, COG3, RBM5, PLAA, SLC25A26, ERN1, COQ10B, KIFAP3, MAP3K3, PPME1, MRPL45, NCF2, ARSA, EIF2AK2, ALKBH5, RPS6KC1, PRCC, C11orf58, ARB2A, NUP58, TTC21B, KIF22, ANKRD28, SAMHD1, BTG1, RRAGA, PACSIN1, APH1A, CNTNAP1, DPM3, WDFY2, PDHX, FNBP1L, SLC12A7, BMPR2, SPAG7, GCNT2, CCNL2, LUC7L, MPV17L2, MSH3, WDSUB1, AP2A1, MTLN, SLC4A2, RNF126, PLD3, CCL5, AFF3, PFDN6, BTN3A3, PCF11, FAM91A1, TRIM4, TFIP11, EHMT1, GRK6, TMC6, TXN, SCPEP1, TM2D1, MAP2K1, RFC2, DTNB, AEBP1, RIC8A, NBDY, VTI1B, NUFIP2, TIMM8B, VASH2, ZBED4, SEC61A2, DOCK2, BPTF, ZNF24, PTPRS, WASF2, FBXO3, DCTN4, HDDC2, CCDC28B, GRK3, RCOR3, TUT7, LSM2, POLG, RNF149, MAN2B2, ANXA6, WDR1, MGMT, MBTD1, MTSS1, TMEM243, KMT2E, PTPMT1, C2CD5, KCNA5, TGIF2, SNAP29, SNRPN, ST3GAL2, ABCF2, SH2B3, SDF2, SLX4, DLST, MRFAP1L1, CORO7, EGLN1, LPP, SPG21, TMEM97, TNFSF13, WASHC3, NUDT5, CLIC1, CCNG1, R3HCC1, BKGD, ZC3H3, AKNA, NXF1, OSBPL9, GBGT1, MICU1, CXXC1, LSM12, MRRF, SLC16A7, USPL1, ZNF561, ZC3H18, MSL3, TNRC6B, ORC2, LNPEP, MZT2A, TGFBI, EIF2S1, MRPL12, SFPQ, ZC3HC1, EZH1, RRS1, SPHK1, GOLGA7, TMX2, DNM2, ATF6, ABRACL, ZDHHC21, ARHGAP5, ORAI3, COP1, UXT, ARL6IP1, PSMB4, RFTN1, SENP5, LY6E, TCIRG1, WDR77, LSM5, ERICH1, OCIAD2, MCOLN2, SDF2L1, MT2A, NUDC, HTATIP2, TFEC, SRPX, MAT2A, NPAT, PRRC2C, ENOPH1, SAT2, RTRAF, SELENOH, MSMO1, SCYL3, NFKBIZ, FMNL3, GSTO1, QTRT2, P2RY8, RPL9, WRAP53, ARHGAP18, C5orf63, ATXN2, OAS3, BAHCC1, PLIN3, NIPSNAP3A, MOSPD1, GLIPR1, RALGAPA2, RAB3GAP1, IP6K1, TOR1AIP1, ATF6B, CYB5R1, TPT1, KMT2B, TBP, GPAA1, DCAF12, IKZF1, CCAR1, CDCA4, THYN1, APIP, PTPN23, ANAPC13, UBE2D1, DAPP1, MGA, PCNA, LRP8, PLEKHA2, EPC1, DIPK2A, TGS1, TFAP4, PIK3CD, CBX6, KLHL7, AMD1, HLA-DQB2, TMEM138, CYRIB, AIMP2, SNX9, NDUFV3, ZNF253, RBMXL1, HLA-DQB1, PCNP, JAK2, PNOC, RPL17, AP5B1, NDUFB11, CD37, CTDNEP1, MFSD12, EFL1, FAM241A, ABHD14B, COG7, WDR70, TM9SF1, RECQL, TMBIM4, SUCLA2, KLHL24, ZGRF1, ABHD10, PPP1R10, DCAF10, WDR41, MAP3K14, PDE12, CZIB, G6PD, NFATC2, PTPRO, OXA1L, EAF1, BTK, HMGCS1, TMEM165, PSMD1, ZBED6, PLA2G4A, SMIM13, NAA35, SBF1, TNFRSF18, PUF60, DMAC1, FXR1, SLC35A5, IFNAR2, MED21, WIPI1, KHDRBS2, SOS2, ARRB2, GFUS, CDKN1A, POP4, CAPRIN1, ZNF10, SORL1, NPC1, RWDD3, ASH2L, ATP13A1, RDH14, CAPN2, ANKFY1, PTPRA, COA8, UBQLN2, UXS1, BICD2, NPC2, ECE1, FKBP15, CEP57, MRPL34, STK16, ANKRD54, UNKL, SLC39A1, JAKMIP2, TSEN54, NDUFC1, CREB1, PRP4K, ZEB2, KHNYN, HIVEP2, PPP1R16B, HERC5, MCTP1
